Paper: PMC11644175
Source: Rummagene, which extracts columns of genes from supplementary tables. Genes are given as human symbols even where the study used another organism, and not in the table's order.

Column: sensors-24-07458.nxml-Table_2-TestCondition; sensors-24-07458.nxml-Table_5-Unnamed_0
Genes (5): C2, C3, C4A, C5, C6
